Paper: PMC10873568
Source: Rummagene, which extracts columns of genes from supplementary tables. Genes are given as human symbols even where the study used another organism, and not in the table's order.

Column: main.nxml-Table_2-Unnamed_0
Genes (5): BAG6 C6orf47 CLIC1 GPANK1 PRB3
